Paper: PMC7248314
Gene lists read by software from the paper's tables and supplementary files (Rummagene). Names were converted to human gene symbols, whatever the organism studied; row order is not kept.

Column: fmicb-11-00831.nxml--Primers; fmicb-11-00831.nxml--mRNA_symbol
Caption: for qRT-PCR analysis. The changed patterns by qRT-PCR agreed well with the sequencing results (**Table 3**)  Validation of the miRNA–mRNA pairs by qPCRCREBZFTCF7L1LFNGOBSL1SOX4FRMD6SERTAD2NFATC1AQP11
Genes (9): AQP11 CREBZF FRMD6 LFNG NFATC1 OBSL1 SERTAD2 SOX4 TCF7L1

Column: fmicb-11-00831.nxml--Target_mRNA
Caption: for qRT-PCR analysis. The changed patterns by qRT-PCR agreed well with the sequencing results (**Table 3**)  Validation of the miRNA–mRNA pairs by qPCRCREBZFTCF7L1LFNGOBSL1SOX4FRMD6SERTAD2NFATC1AQP11
Genes (15): BCL2L11 BTG2 CREBZF DENND3 DUSP1 EGR1 EVA1A EVA1B FOS HELZ2 IER5 SERTAD2 SLC25A25 TCF7L1 ZIC3
